Source: Rummagene, which extracts columns of genes from supplementary tables. Genes are given as human symbols even where the study used another organism, and not in the table's order.

Genes (10): BCL2A1, CEBPE, CXCL8, IL6, KDM6A, MEIS1, MPO, MYC, PLAT, PLAU
Column: ijmsv16p1320.nxml--Gene_Symbol
Caption: DEGs of the KEGG pathways of transcriptional misregulation in cancer were listed in Table **4**  Top 10 of differentially expressed genes list associated with up-regulated Kyoto Encyclopedia of Genes and Genomes pathways of transcriptional misregulation in cancerBCL2A1CXCL8CEBPEMEIS1IL6KDM6AMPOPLATPLAUMYC

Genes (20): ACAD8, ALAS1, BRWD1, CREM, DDIT4, DEPP1, FADD, IFI44, KIAA0232, KLF10, LOXL1, PDGFA, PGP, PPP2R2D, SLC16A10, SLC20A1, SNAI2, VPS33B, ZNF443, ZNF668
Column: ijmsv16p1320.nxml--Gene_Symbol_1

Paper: PMC6818190
